Paper: PMC5096382
Source: Rummagene, which extracts columns of genes from supplementary tables. Genes are given as human symbols even where the study used another organism, and not in the table's order.

Column: v1.xml-Table_2-Abbreviation1
Genes (23): ACOX1, AHCY, ALB, ALDH2, ATP5F1A, BHMT, ENO1, FAH, FBP1, GLUD1, GSTM5, HSP90AB1, HSPD1, KHK, KRT8, P4HB, PRDX1, PRDX6, PRSS2, RDX, RGN, SELENBP1, VCP
